Paper: PMC11169664
Gene lists read by software from the paper's tables and supplementary files (Rummagene). Names were converted to human gene symbols, whatever the organism studied; row order is not kept.

Column: DataSheet_1.xlsx-Table_S6-Unnamed_1
Genes (226): APOBEC3G, RARA, SEMA6D, IL1R2, SLC40A1, CD86, S100A11, TNFRSF21, FAS, IL1RN, TYROBP, TLR7, LMBR1, FLT1, FGR, IRF3, CX3CR1, IL6R, MUC4, ARRB1, RSAD2, PTGER3, IL1RAP, SH3BP2, ACVRL1, IL10RA, HLA-A, CTSS, ITK, TNFRSF1B, RETN, VIM, NR2C1, S100A8, PPARG, VDR, IGF1R, ARG2, PIK3R5, IL1R1, C5AR1, CTSB, SSTR1, IGF2R, SH2D1B, SOCS3, RIGI, NFKBIZ, NCR1, CSF3R, IFIH1, TLR4, TG, HGF, IFNGR1, CD244, SEMA4A, BMP4, PIK3CB, CD28, PTGER2, CD79B, TCF7L2, TINAGL1, PLXNC1, VAV3, TNFRSF8, TFR2, IL15RA, CD40, TNFSF11, SLC11A1, ADAR, BMP1, CSF2RB, AGER, IL2RA, SEMA4C, CCR7, CXCL13, CD8A, MAP3K8, XCR1, ADRB1, PLXNB3, NR1H3, ORM1, TNFSF14, PIK3CG, NLRX1, C3, MX1, NRP2, LTB, OGN, S100A12, SEMA4D, TMSB10, IL17RE, ITGB2, HFE, PLXNA2, IL13RA1, OPRL1, LRP1, ABCC4, SEMA7A, CTLA4, DMBT1, GRN, ANGPTL4, NOD1, CYBB, PTGS2, ENG, PRKCQ, SORT1, IRF1, FURIN, CCL3, CSF1, A2M, LIFR, ISG20, PLAUR, LIMS1, IRF7, IL3RA, CCL23, ADM2, TLR2, CMTM8, ITGAV, JAG1, LTBP3, MICB, ZAP70, TNFSF13B, AMHR2, CSF2RA, IKBKB, OSM, NOD2, NGF, IFNGR2, SDC3, CCL24, THBS1, LTA, IL27, PLAU, LTB4R, MAPK8, LCK, TLR1, VEGFA, IKBKE, FOS, BACH2, MAPK1, ACVR1B, MAPK14, HMOX1, ICOS, MR1, NOX5, PLXNB2, IL27RA, LTBP1, PIK3R3, MSR1, IL17RC, SEMA3C, TYK2, AKT1, FGFR2, NRP1, TEC, FABP7, DES, LTF, CCRL2, BMPR2, CACYBP, FCGRT, OSGIN1, AQP9, NDRG1, TLR3, ACO1, PTK2B, SEMA4G, CCR1, PLTP, CD14, CD3E, IGF2, BIRC5, IL18, IL20RB, IRF5, CHGA, PTAFR, IL18RAP, PDCD1, LTBR, BPI, JUN, IL4R, BCL3, OSMR, S100B, GDF11, NFKBIE, HCK, SLIT2, S100A9, TNFRSF13C, CD3G, ICAM1, PGLYRP1, IRF9, PAK1, NFATC2, VAV1, EBI3

Column: DataSheet_1.xlsx-Table_S9-Unnamed_1
Genes (56): CSF2RB, PRKCD, PIK3CB, BMX, CD14, PIK3CG, CAPN1, IRAK4, TNFRSF21, FOS, NFKBIE, BLK, RNF213, NTRK1, MYD88, CAPN2, IL1RAP, NGF, BIRC5, PRKCQ, IL1R1, UACA, LY96, GSDME, LMNB1, GSN, MYC, FAS, IGF1R, MAPK8, VIM, PIK3R5, IRF3, GSDMD, IL3RA, IKBKB, MCL1, MAPK1, IRF5, TP53, IL1R2, TLR4, TNFRSF1B, BIK, IGF2, NAIP, IRF1, CASP7, LTA, TJP1, PIK3R3, IRF7, UBA52, JUN, C1QBP, AKT1
